Paper: PMC6428095
Source: Rummagene, which extracts columns of genes from supplementary tables. Genes are given as human symbols even where the study used another organism, and not in the table's order.

Column: aging-11-101855-s002.doc-0-Supplemental_Table_2_SNPs_captured_by_the_four_selected_potentially_functional_SNPs_as_predicted_by_SNPinfo_software_9
Genes (5): ETFRF1 DNAI7 KRAS NRAS IRAG2
